Paper: PMC2761943
Gene lists read by software from the paper's tables and supplementary files (Rummagene). Names were converted to human gene symbols, whatever the organism studied; row order is not kept.

Column: 1471-2407-9-344.nxml--SNPs
Genes (7): MLH1 MLH3 MSH3 MSH4 MSH6 MUTYH PMS1
